Paper: PMC8302763
Gene lists read by software from the paper's tables and supplementary files (Rummagene). Names were converted to human gene symbols, whatever the organism studied; row order is not kept.

Column: 41467_2021_24334_MOESM3_ESM.xlsx-SD1-Unnamed_1
Caption: Our final meta-analysis identified 22 independent susceptibility loci for TGCT (P < 5 × **1**)  Supplementary Data 1-10
Genes (16): ZNF217, DEPTOR, BCL2L11, CENPI, TMT1A, ARL14EP, CYTH1, ITIH5, PSMB7, SP1, TNXB, PPP2R5A, ANAPC2, ENOSF1, AR, RAD52

Column: 41467_2021_24334_MOESM3_ESM.xlsx-SD2-Unnamed_10
Caption: Our final meta-analysis identified 22 independent susceptibility loci for TGCT (P < 5 × **1**)  Supplementary Data 1-10
Genes (29): ATF7IP, DAZL, PRDM14, CLPTM1L, RFWD3, ZNF257, GSPT1, HNF1B, KITLG, DMRT1, KATNA1, UCK2, SSR3, MAD1L1, ZFPM1, TEX14, TERT, ZFP64, SPRY4, TFCP2L1, TFDP2, BAK1, GPR160, PRTG, MCM3AP, PKNOX2, ZNF728, PITX1, TKTL1

Column: 41467_2021_24334_MOESM3_ESM.xlsx-SD4-Unnamed_4
Caption: Our final meta-analysis identified 22 independent susceptibility loci for TGCT (P < 5 × **1**)  Supplementary Data 1-10
Genes (45): PSMB7, TKTL1, UCK2, RFWD3, DMRT1, MAD1L1, NLRP12, PRTG, CENPE, AIFM3, SUPT20HL1, TMT1A, ZNF728, ZFP64, TNXB, ITIH5, DAZL, SP1, TFDP2, AR, RAD52, ATF7IP, TEX14, PPP2R5A, CENPI, ZNF726, ARL14EP, DEPTOR, ANAPC2, ZWILCH, HEATR3, ZNF217, PRDM14, PMF1, HNF1B, BCL2L11, PKNOX2, GPR160, KATNA1, TFCP2L1, ZFPM1, TERT, ENOSF1, KITLG, CYTH1

Column: 41467_2021_24334_MOESM3_ESM.xlsx-SD5-Unnamed_6
Caption: Our final meta-analysis identified 22 independent susceptibility loci for TGCT (P < 5 × **1**)  Supplementary Data 1-10
Genes (94): ANAPC2, PPP2R5A, LATS1, TIPIN, TMT1A, GINM1, ZWILCH, HNF1B, LRP11, TEX14, SSNA1, DAZL, PKNOX2, SPRY4, ZNF257, CATSPER3, TERT, MAP2K1, BDH2, LZTR1, BMERB1, TNXB, RPL4, TFCP2L1, NUP43, AIFM3, TIPARP, RFWD3, PPM1E, TPRN, ENOSF1, ATF7IP, CNEP1R1, SNAPC5, CENPE, DIS3L, TMPRSS12, RPSA2, NARS2, BAK1, PCNT, DMRT1, CDKL2, HEATR3, RSL1D1, YBEY, SSR3, ZNF726, MLKL, ZNF217, ZNF469, ACOXL, SFMBT2, ZNF675, UCK2, LCTL, USP36, CLPTM1L, NLRP12, ITIH5, PRTG, ZNF254, CYTH1, RAD51C, ARL14EP, SLC25A44, DEPTOR, ZNF681, RAD52, MPPED2, G3BP2, USO1, PMF1, AMHR2, PACC1, GAB2, GPR160, PRDM14, ZFPM1, KATNA1, SP1, ZNF728, MPV17L, PITX1, ZFP64, GSPT1, MAD1L1, PCMT1, KITLG, MCM3AP, BCL2L11, PSMB7, ZNF208, TFDP2

Column: 41467_2021_24334_MOESM3_ESM.xlsx-SD6-Unnamed_5
Caption: Our final meta-analysis identified 22 independent susceptibility loci for TGCT (P < 5 × **1**)  Supplementary Data 1-10
Genes (47): MCM3AP, ENOSF1, LATS1, ZFPM1, GAB2, GSPT1, MAD1L1, LRP11, SMARCAD1, USP35, USP36, AIFM3, PMF1-BGLAP, C21orf58, NCAPG2, NARS2, ZNF208, ANAPC2, PCNT, CENPE, ZWILCH, ATF7, GLG1, PCMT1, RESF1, RNF43, RFWD3, GRIN1, TEX14, DIS3L, SUPT20HL1, PLBD1, SEPTIN4, TPRN, ZNF728, SYNGAP1, SP1, RAET1E, CUTA, ZNF217, TBPL2, LSS, ZNF638, ATF7IP, ZNF99, UCK2, RSL1D1

Column: 41467_2021_24334_MOESM3_ESM.xlsx-SD7-Unnamed_8
Caption: Our final meta-analysis identified 22 independent susceptibility loci for TGCT (P < 5 × **1**)  Supplementary Data 1-10
Genes (46): UQCC2, WHR1, MAD1L1, UCK2, MPV17L, SSR3, ANAPC2, RSL1D1, FSHB, ZFPM1, ENOSF1, PRR13, CYTH1, SP1, PMF1, PRTG, ADGRD2, KITLG, SMG8, MAP3K12, TMEM203, PPEF2, PPP2R5A, ARL14EP, DEPTOR, TPRN, ATF7IP, RMI2, GAB2, MRPS23, SSNA1, TEX14, USP36, HCN3, BDH2, PSORS1C2, YES1, HEATR3, GPR160, MAP2K1, RFWD3, TARBP2, MCM3AP, SKA2, PITX1, BCL2L11

Column: 41467_2021_24334_MOESM3_ESM.xlsx-SD9-Unnamed_12
Caption: Our final meta-analysis identified 22 independent susceptibility loci for TGCT (P < 5 × **1**)  Supplementary Data 1-10
Genes (44): TNXB, MPV17L, NLRP12, PMF1, CLPTM1L, GPR160, RFWD3, KITLG, TMT1A, HEATR3, RAD52, SP1, ZNF254, BAK1, TFDP2, ZFP64, CENPI, GAB2, SSNA1, PITX1, MAD1L1, AIFM3, PKNOX2, UCK2, DEPTOR, DMRT1, PSMB7, HNF1B, ENOSF1, USO1, PRTG, SPRY4, PRDM14, ATF7IP, ZNF675, TKTL1, AR, PCNT, SSR3, CYTH1, ZFPM1, TERT, DAZL, SMARCAD1
